Paper: PMC9897432
Gene lists read by software from the paper's tables and supplementary files (Rummagene). Names were converted to human gene symbols, whatever the organism studied; row order is not kept.

Column: pnas.2214396119.sd04.xlsx-0_5_microM_Kinome_Profiling-Kinase
Caption: Dataset S04 (XLSX)  Click here for additional data file
Genes (224): ABL1, ACVR1, ACVR1B, AKT1, AKT2, AKT3, ALK, ATM, ATR, AXL, BLK, BMPR1B, BMX, BRAF, BRSK1, BRSK2, BTK, CAMK1D, CAMK2A, CAMK2B, CAMK2D, CAMK2G, CAMK4, CDK1, CDK2, CDK5, CDK7, CHEK1, CHEK2, CIT, CLK1, CLK2, CLK3, CLK4, CSF1R, CSK, CSNK2A2, DAPK1, DAPK3, DCLK1, DCLK2, DDR2, DYRK1A, DYRK1B, DYRK2, DYRK3, DYRK4, EGFR, EIF2AK1, EIF2AK2, EIF2AK3, EIF2AK4, FER, FES, FGFR1, FGFR2, FGFR3, FGFR4, FGR, FLT1, FLT4, FRK, FYN, GRK3, GRK5, GRK6, GRK7, HASPIN, HCK, HIPK1, HIPK2, HIPK3, HIPK4, IGF1R, INSR, INSRR, IRAK1, IRAK4, ITK, JAK1, JAK2, JAK3, KDR, KIT, LATS1, LATS2, LCK, LTK, MAP2K1, MAP2K2, MAP2K3, MAP2K4, MAP2K7, MAP3K10, MAP3K11, MAP3K3, MAP3K5, MAP3K9, MAP4K1, MAP4K2, MAP4K3, MAP4K4, MAP4K5, MAPK1, MAPK10, MAPK3, MAPK8, MAPK9, MAPKAPK3, MAPKAPK5, MARK1, MARK3, MARK4, MELK, MERTK, MET, MINK1, MKNK1, MKNK2, MST1, MST1R, MUSK, MYO3A, MYO3B, NDRG1, NEK1, NEK2, NEK3, NEK4, NEK6, NEK7, NEK9, NTRK1, NTRK2, NTRK3, NUAK1, NUAK2, PAK1, PAK2, PAK3, PAK4, PAK5, PAK6, PASK, PBK, PDK1, PI4KB, PIK3C3, PIKFYVE, PIM1, PIM2, PIM3, PKN1, PKN2, PLK1, PLK2, PLK3, PLK4, PRKACA, PRKACB, PRKCZ, PRKD1, PRKD2, PRKD3, PRKG1, PRKG2, PRKX, PTK2, PTK2B, PTK6, RAF1, RET, RIPK2, ROCK1, ROCK2, ROS1, RPS6KA1, RPS6KA2, RPS6KA3, RPS6KA4, RPS6KA5, RPS6KA6, RPS6KB2, SGK1, SGK2, SGK3, SLK, SPHK1, SPHK2, SRC, SRMS, SRPK1, SRPK2, SRPK3, STK10, STK11, STK16, STK24, STK25, STK26, STK3, STK33, STK38L, SYK, TAOK2, TAOK3, TBK1, TEC, TEK, TGFBR1, TNIK, TNK1, TNK2, TSSK1B, TSSK2, TSSK3, TTK, TXK, TYK2, TYRO3, ULK1, ULK3, WEE1, ZAP70

Column: pnas.2214396119.sd04.xlsx-0_5_microM_Kinome_Profiling-Kinase_1; pnas.2214396119.sd04.xlsx-0_5_microM_Kinome_Profiling-Kinase_4; pnas.2214396119.sd04.xlsx-0_5_microM_Kinome_Profiling-Kinase_5; pnas.2214396119.sd04.xlsx-0_5_microM_Kinome_Profiling-Kinase_6
Caption: Dataset S04 (XLSX)  Click here for additional data file
Genes (225): ABL1, ACVR1, ACVR1B, AKT1, AKT2, AKT3, ALK, ATM, ATR, AXL, BLK, BMPR1B, BMX, BRAF, BRSK1, BRSK2, BTK, CAMK1D, CAMK2A, CAMK2B, CAMK2D, CAMK2G, CAMK4, CDK1, CDK2, CDK5, CDK7, CHEK1, CHEK2, CIT, CLK1, CLK2, CLK3, CLK4, CSF1R, CSK, CSNK2A2, DAPK1, DAPK3, DCLK1, DCLK2, DDR2, DYRK1A, DYRK1B, DYRK2, DYRK3, DYRK4, EGFR, EIF2AK1, EIF2AK2, EIF2AK3, EIF2AK4, FER, FES, FGFR1, FGFR2, FGFR3, FGFR4, FGR, FLT1, FLT4, FRK, FYN, GRK3, GRK5, GRK6, GRK7, HASPIN, HCK, HIPK1, HIPK2, HIPK3, HIPK4, IGF1R, INSR, INSRR, IRAK1, IRAK4, ITK, JAK1, JAK2, JAK3, KDR, KIT, LATS1, LATS2, LCK, LTK, MAP2K1, MAP2K2, MAP2K3, MAP2K4, MAP2K7, MAP3K10, MAP3K11, MAP3K3, MAP3K5, MAP3K9, MAP4K1, MAP4K2, MAP4K3, MAP4K4, MAP4K5, MAPK1, MAPK10, MAPK3, MAPK8, MAPK9, MAPKAPK3, MAPKAPK5, MARK1, MARK3, MARK4, MELK, MERTK, MET, MINK1, MKNK1, MKNK2, MST1, MST1R, MUSK, MYO3A, MYO3B, NDRG1, NEK1, NEK2, NEK3, NEK4, NEK6, NEK7, NEK9, NTRK1, NTRK2, NTRK3, NUAK1, NUAK2, PAK1, PAK2, PAK3, PAK4, PAK5, PAK6, PASK, PBK, PDK1, PI4KB, PIK3C3, PIKFYVE, PIM1, PIM2, PIM3, PKN1, PKN2, PLK1, PLK2, PLK3, PLK4, PRKACA, PRKACB, PRKCZ, PRKD1, PRKD2, PRKD3, PRKG1, PRKG2, PRKX, PTK2, PTK2B, PTK6, RAF1, RET, RIPK2, ROCK1, ROCK2, ROS1, RPS6KA1, RPS6KA2, RPS6KA3, RPS6KA4, RPS6KA5, RPS6KA6, RPS6KB2, SGK1, SGK2, SGK3, SIK2, SLK, SPHK1, SPHK2, SRC, SRMS, SRPK1, SRPK2, SRPK3, STK10, STK11, STK16, STK24, STK25, STK26, STK3, STK33, STK38L, SYK, TAOK2, TAOK3, TBK1, TEC, TEK, TGFBR1, TNIK, TNK1, TNK2, TSSK1B, TSSK2, TSSK3, TTK, TXK, TYK2, TYRO3, ULK1, ULK3, WEE1, ZAP70

Column: pnas.2214396119.sd04.xlsx-0_5_microM_Kinome_Profiling-Kinase_2; pnas.2214396119.sd04.xlsx-0_5_microM_Kinome_Profiling-Kinase_3
Caption: Dataset S04 (XLSX)  Click here for additional data file
Genes (225): ABL1, ACVR1, ACVR1B, AKT1, AKT2, AKT3, ALK, ATM, ATR, AXL, BLK, BMPR1B, BMX, BRAF, BRSK1, BRSK2, BTK, CAMK1D, CAMK2A, CAMK2B, CAMK2D, CAMK2G, CAMK4, CDK1, CDK2, CDK5, CDK7, CHEK1, CHEK2, CIT, CLK1, CLK2, CLK3, CLK4, CSF1R, CSK, CSNK2A2, DAPK1, DAPK3, DCLK1, DCLK2, DDR1, DDR2, DYRK1A, DYRK1B, DYRK2, DYRK3, DYRK4, EGFR, EIF2AK1, EIF2AK2, EIF2AK3, EIF2AK4, FER, FES, FGFR1, FGFR2, FGFR3, FGFR4, FGR, FLT1, FLT4, FRK, FYN, GRK3, GRK5, GRK6, GRK7, HASPIN, HCK, HIPK1, HIPK2, HIPK3, HIPK4, IGF1R, INSR, INSRR, IRAK1, IRAK4, ITK, JAK1, JAK2, JAK3, KDR, KIT, LATS1, LATS2, LCK, LTK, MAP2K1, MAP2K2, MAP2K3, MAP2K4, MAP2K7, MAP3K10, MAP3K11, MAP3K3, MAP3K5, MAP3K9, MAP4K1, MAP4K2, MAP4K3, MAP4K4, MAP4K5, MAPK1, MAPK10, MAPK3, MAPK8, MAPK9, MAPKAPK3, MAPKAPK5, MARK1, MARK3, MARK4, MELK, MERTK, MET, MINK1, MKNK1, MKNK2, MST1, MST1R, MUSK, MYO3A, MYO3B, NDRG1, NEK1, NEK2, NEK3, NEK4, NEK6, NEK7, NEK9, NTRK1, NTRK2, NTRK3, NUAK1, NUAK2, PAK1, PAK2, PAK3, PAK4, PAK5, PAK6, PASK, PBK, PDK1, PI4KB, PIKFYVE, PIM1, PIM2, PIM3, PKN1, PKN2, PLK1, PLK2, PLK3, PLK4, PRKACA, PRKACB, PRKCZ, PRKD1, PRKD2, PRKD3, PRKG1, PRKG2, PRKX, PTK2, PTK2B, PTK6, RAF1, RET, RIPK2, ROCK1, ROCK2, ROS1, RPS6KA1, RPS6KA2, RPS6KA3, RPS6KA4, RPS6KA5, RPS6KA6, RPS6KB2, SGK1, SGK2, SGK3, SIK2, SLK, SPHK1, SPHK2, SRC, SRMS, SRPK1, SRPK2, SRPK3, STK10, STK11, STK16, STK24, STK25, STK26, STK3, STK33, STK38L, SYK, TAOK2, TAOK3, TBK1, TEC, TEK, TGFBR1, TNIK, TNK1, TNK2, TSSK1B, TSSK2, TSSK3, TTK, TXK, TYK2, TYRO3, ULK1, ULK3, WEE1, ZAP70
